Paper: PMC6921469
Source: Rummagene, which extracts columns of genes from supplementary tables. Genes are given as human symbols even where the study used another organism, and not in the table's order.

Column: 13072_2019_319_MOESM5_ESM.xls-GWAS_SNPs-Reported_Gene_s
Caption: markedly overlapped with GWAS SNPs associated with “heart”, “coronary” and “cardiac” (Z score > **5**)  Additional file 5: Table S4. GWAS and enhancer sites
Genes (33): ACKR1 BNC2 BOLL CADM3 CALCRL CCDC141 CCDC97 CDH13 CRP CRPPA DYSF EGFLAM ENTREP1 FAR2 FCER1A FLT1 GNG11 GNGT1 JAG1 KCNAB1 KPNB1 LIPG LMOD1 MCTP2 MECOM MICU2 OR10J1 POC5 RSPO3 SMG6 TFPI TGFB1 VTA1

Column: 13072_2019_319_MOESM6_ESM.xls-DEG_cluster1-Gene_name
Caption: We then implemented k-means clustering (k = **6**)  Additional file 6: Table S5. DEG clusters
Genes (92): ADGRG6 ADGRG7 ALDOC ALX1 ARHGAP28 BCHE BEND4 CACNA1I CALHM4 CAMK4 CCL1 CDKN1B CFI CLDN10 CPA3 CPM CPXM1 CRACD CTTNBP2 DCAF12L1 DRC11 DTNA ENTPD1 FAM78A FOLH1 GALNT14 GATA3 GPC5 GRIK5 GUCY1A1 GUCY1B1 HOXA1 HOXA10 HOXA11 HOXA13 HOXA2 HOXA3 HOXA5 HOXA6 HOXA7 HOXA9 HOXB6 HOXB7 HOXB8 HOXB9 HOXC9 HPR HSF5 IGF2 IGF2BP1 ISL1 KCNK1 KIF26A LIN7A LINGO2 LITAF LPAR4 LRP4 MAGED4 MCTP1 MYO7A NHS NRK NRN1 PCYT1B PLA2G2A POU4F1 PRTG RGS5 RICTOR RTKN2 SAMD12 SCGB1A1 SCN8A SCN9A SHROOM2 SLC45A4 SPATA6 SRRM3 SSTR1 STAT5A TFPI TMEM200C TMEM26 TNFRSF1B TRERF1 TRO TSHZ3 TSPAN2 TTC39A XIRP2 ZNF334

Column: 13072_2019_319_MOESM6_ESM.xls-DEG_cluster2-Gene_name
Caption: We then implemented k-means clustering (k = **6**)  Additional file 6: Table S5. DEG clusters
Genes (164): A2M ABCB4 ACAN ACKR1 ACTA2 ADAMTSL1 ADRA1B ADRB1 AJAP1 AMTN ANKRD1 ANKRD29 ANKRD35 ANO1 ANXA3 ARHGAP25 ARPP21 ATP10A ATP1B1 ATP6V0A4 ATP6V0E1 BHLHE41 CADM3 CCBE1 CCND2 CD163L1 CD53 CDH10 CDH4 CDH8 CDIP1 CDKN2A CEACAM1 CELF6 CHD5 CLDN1 CMKLR2 CNTNAP1 COPZ2 CPA4 CPPED1 CPQ CRP CSMD2 CSN1S1 DKK3 EFHD1 ELAVL2 EPHA5 EPHB1 ERVFRD-1 FAM13C FAM167A FGF13 FMN1 FOLR3 FUCA1 GALNT18 GFRA1 GIMAP5 GJA5 GPNMB GPR87 GPX3 GRID1 GSDMC H4C8 HAPLN1 HKDC1 HLF HOXC10 HOXC4 HOXC6 HOXC8 HOXD1 HOXD3 HOXD4 HOXD8 HOXD9 HSD17B2 HSPB6 HYI IGFBP1 IGSF1 IGSF23 INSC JPH4 KCNU1 KCTD4 KIF5C KRT14 KRT15 KRT34 KRTAP4-8 KSR2 L1CAM LIMS3 LRATD1 LTF MARCHF10 MFAP5 MYL9 MYOM3 NALF2 NEDD9 NETO1 NFASC NTNG1 NTRK2 NUPR1 OLR1 OMD OTUB2 P3H2 PARM1 PCDHB8 PCDHGA4 PDE1C PGR PIK3IP1 PIK3R3 PKIB PLAT PLAU PLCB4 PLCE1 PRNP PRSS12 PVR RBP5 RCAN2 RELN RFPL4A RNF150 ROBO2 RRAGD SDR42E1 SELP SH3GL2 SLC20A2 SLC44A5 SLITRK5 SPAG17 SPARCL1 SPINK13 SPRN SUMF1 SVEP1 SYT1 TCTA TENM3 TGFA TMEM178B TRIML2 TRNP1 TTC29 TUSC3 TYRP1 UBE2QL1 VAT1L VAV3 VSTM2L ZNF366 ZNF804A

Column: 13072_2019_319_MOESM6_ESM.xls-DEG_cluster3-Gene_name
Caption: We then implemented k-means clustering (k = **6**)  Additional file 6: Table S5. DEG clusters
Genes (163): ACSL1 ADD3 ANKK1 AREG ATP13A3 B3GNT7 BCL6 BCO2 BEST1 BIRC3 C1QTNF1 C1R C1S C3 C6orf47 CACNA1G CCDC144A CCDC152 CCL20 CCL3 CCL3L3 CCL4 CCL5 CCL7 CCL8 CDCP1 CDON CEBPD CECR2 CH25H CHI3L1 CHI3L2 CHRM3 CLEC4E CNNM1 COL22A1 COXFA4L3 CPED1 CSF2 CSF3 CTSK CXCL1 CXCL14 CXCL2 CXCL3 CXCL5 CXCL6 CXCL8 CYP3A5 DCLK3 DEFB4A DKK2 DSC3 DTX4 EBI3 ECM2 EHF EMX2 EPN3 ERI1 F2RL3 FOXG1 G0S2 GATA4 GK GPC6 GPR65 GREM1 GRIA3 GULP1 GYPE HAND2 HAS3 HLA-F HS3ST2 HSD11B1 IDO1 IL1A IL1B IL6 IP6K3 ITGB8 KCNH7 LCN2 LGALS3BP LIF LRIG1 LRRC15 LRRC4B MAP3K5 MCHR1 MCTP2 MEIS1 MRC1 MSC MT1G MTMR7 MYPN MZT1 NAMPT NEFM NFKBIL1 NKX2-5 NOTCH2 NUP210 PAPLN PAPPA PCSK6 PDE3A PI3 PID1 PITX2 PLA1A PLXNC1 PODN PRRC2A PRRX1 PSG4 PSTPIP1 PTGES PTGIR PTGS2 RAP1GAP2 RASGEF1B RIPOR3 RNF43 SAA2 SALL3 SELE SERPINB7 SGPP2 SLC1A3 SLC25A37 SLC30A4-AS1 SLC39A14 SLC6A4 SLC7A2 SOCS1 SOD2 SP6 SPX STAT4 STATH TBX20 TBXAS1 TFAP2A TFPI2 TLR2 TLX1 TMEM171 TNFAIP3 TNFAIP6 TNFAIP8 TNFRSF11B TNFRSF19 TNIP3 TSPAN8 VSTM2A VXN WNT7B WT1 ZIC1 ZIC4

Column: 13072_2019_319_MOESM6_ESM.xls-DEG_cluster4-Gene_name
Caption: We then implemented k-means clustering (k = **6**)  Additional file 6: Table S5. DEG clusters
Genes (121): ABCG2 ACE ADGRL1 AGMO ALDH1A2 ANKRD33 APCDD1 AQP1 ARHGAP44 ASPNAT AUTS2 BAIAP2 BEND5 CA4 CACNA1C CAMK2N1 CASKIN1 CDK20 CDKN1C CELSR1 CGREF1 CIMIP2C CLSTN2 CLU COL23A1 COL8A2 CPE DNAJC5G DNASE1L3 DNM1 DOC2B DSP EBF3 EEF1A2 EIF2S3B ELN EPCAM ESRP2 FABP4 FAM174B FLT4 FOXP2 FXYD6 GGT5 HDAC4 HOXD10 HR HS6ST2 HSPA2 ID1 IGSF9 JPH3 KALRN KCNIP1 KCTD8 KIF17 KLHL14 LAPTM4B LRCOL1 MAB21L2 MAFB MEGF6 MEOX2 METRNL MPP7 MYLK2 NDRG2 NFATC1 NINL NKPD1 NNAT NOS1 NPW NRG3 NUAK1 OLFML2A PALM PDE9A PGM5 PIK3C2G PKNOX2 PLAC8 PLEKHA7 POF1B PPFIA4 PPL PPP1R3G PRRX2 RAB6B RBP1 RGPD5 RPS28 SCGB3A1 SCNN1B SCUBE1 SELENOP SHC2 SLC22A23 SLC2A12 SLC30A3 SLCO1B3 SMPDL3B SNAP25 SNAP91 SOX8 SPINT2 SPNS2 SRGAP3 SSTR5 ST8SIA2 TACSTD2 TCF15 THRB TIMM23B TIMP3 TMEM88 TNFRSF11A TRABD2B TRIM54 TSPYL5 ZBTB46

Column: 13072_2019_319_MOESM6_ESM.xls-DEG_cluster5-Gene_name
Caption: We then implemented k-means clustering (k = **6**)  Additional file 6: Table S5. DEG clusters
Genes (118): ABCB1 ABI3BP ANKFN1 ANTXR1 AOX1 ARL13A ASB1 ATL1 ATP6AP1 BAG2 BNC1 BOC BST2 C1orf54 C5orf46 CACNA2D1 CAP2 CCDC81 CCIN CCNA1 CD44 CDH2 CLMP CNP COL4A4 CRYAB CUBN CYTL1 DAW1 DDIT4L DHRS9 EDA2R EMB EPB41L4B FAM107A FAS FGF1 FGF5 FGL2 FHOD3 FMN2 FOXA1 GLIPR1 GPC4 GPR85 H2AC6 HEY2 IFI6 IFIT1 IFIT2 IFIT3 IFITM1 IGFBP3 IL7 ITGBL1 KCNMA1 KCNMB1 KCNQ3 LAMA2 LGR4 LNX1 LPXN MAP1LC3B2 MAP9 MEIS2 MOCOS MPZL2 MR1 MX1 MX2 NEFL NPFFR2 NSG1 OAS1 OAS2 P2RX5 PAPPA2 PARP9 PCOLCE2 PCSK5 PDGFC PLEKHA2 PNMA2 PTPN22 PTX3 RAB32 RASGRF2 ROR1 RSAD2 RTN1 RUNDC3B SEMA3C SERPINE2 SH3RF2 SHISA3 SIX1 SLC15A1 SLIT2 SORT1 SRPX2 STAMBPL1 STK32A TAGLN TBX18 TGFBI TM9SF1 TMEM132B TMEM200A TMEM71 TOM1L1 TSLP TTN VGLL3 VNN1 XG XKRX ZFHX4 ZNF365

Column: 13072_2019_319_MOESM6_ESM.xls-DEG_cluster6-Gene_name
Caption: We then implemented k-means clustering (k = **6**)  Additional file 6: Table S5. DEG clusters
Genes (77): ADAMTS12 AKR1C1 AKR1C2 ALB APOLD1 ASXL3 ATRNL1 BHMT2 BMP5 BMPER BMPR1A BMPR1B C7 CCDC68 CCL3L1 CLDN11 CLEC1B COLEC11 COLEC12 DSC2 EDNRB ENC1 EPHA7 ETNPPL F2RL2 F8 FOXC1 GPR158 GPRC5C HIPK2 HMCN1 HMGCLL1 IL1R1 IRX3 IRX5 ITGA9 ITLN1 KCNG1 KLHL15 LINGO1 LRIG3 LSAMP LTK MAOA NAB1 NOSTRIN NPR3 OIT3 OLFML2B PIEZO2 PITPNM3 PITX3 PKHD1L1 PLEKHG3 PLVAP POSTN PPARG PRKG1 PRPH2 PYGO1 RAB3B RASSF10 SALL1 SAXO2 SERPINA1 SLC16A12 SMAD6 SMAD7 ST6GAL2 STXBP5L TFF3 TLR4 TMEM100 TWIST1 UGT2A1 VEGFA ZSWIM5
